Paper: PMC6586626
Source: Rummagene, which extracts columns of genes from supplementary tables. Genes are given as human symbols even where the study used another organism, and not in the table's order.

Column: 41467_2019_10427_MOESM12_ESM.xlsx-BAF3-EGFR-TFs
Caption: (Cistrom, ORegAnno, mSigDB, CellNet and UCSC). This led to the identification of 127 and 13**8**  Supplementary Data 8
Genes (101): ASCL1 ATF4 BCL6 CBX7 CDK2 CDK7 CEBPA CENPA CTCF E2F1 EGR2 ERG ESRRA ETV1 EZH2 FLI1 FOXM1 GATA2 GATA6 H2AX HDAC1 HMGA1 IKZF1 IRF5 JARID2 KDM1A KDM3A KDM5B KDM6B KLF5 LMNB1 LMO2 MAF MAFF MECP2 MED12 MITF MXI1 MYB MYBL2 MYC MYH11 NCAPG NFIC NFYB NOTCH1 NR1H2 NR2F1 PAX6 PBX1 PML POLR3A POLR3D PPARG RB1 RBL2 RCOR1 RNF2 RUNX1 RXRA SAP30 SMAD1 SMAD2 SMAD3 SMARCA4 SMARCB1 SMARCC1 SMC1A SMC3 SOX2 SOX4 SOX9 SSRP1 STAT1 STAT2 STAT5A STAT5B STAT6 SUMO1 SUMO2 SUPT5H TAL1 TBP TCF12 TCF21 TCF7 TCF7L1 TCF7L2 TEAD1 TEAD4 TET2 TFAP2C THAP11 TTF2 UBTF VDR VEZF1 WDR5 XRN2 YAP1 ZBTB17

Column: 41467_2019_10427_MOESM12_ESM.xlsx-BAF3-FGFR-TFs
Caption: (Cistrom, ORegAnno, mSigDB, CellNet and UCSC). This led to the identification of 127 and 13**8**  Supplementary Data 8
Genes (114): ARID3A ATF4 BACH2 BATF BCL11A BCL6 BHLHE40 BMAL1 BMI1 CBFB CBX7 CDK7 CEBPA CEBPB CIITA CTCF CTNNB1 E2F6 EBF1 EGR2 ELF1 ERCC6 ERG ESRRA ETS1 ETV1 EZH1 EZH2 FLI1 FOSL1 FOSL2 FOXA1 FOXA2 FOXM1 FOXO1 FOXP3 GATA2 GATA6 GREB1 H2AX HDAC1 HIF1A HNF1B HNF4A IRF1 IRF4 IRF5 KAT2B KDM5B KLF4 KLF5 LMO2 LYL1 MAF MAFF MAX MECP2 MEF2A MEF2C MEIS1 MITF MXI1 MYB MYC MYH11 NFATC1 NR1H2 NR2F1 PAX6 PBX1 PBX3 PML PPARG PRDM1 RUNX1 SAP30 SMAD1 SMAD3 SMARCA4 SMARCB1 SOX2 SOX9 SPDEF SPI1 SRC SREBF1 SRF STAT1 STAT2 STAT3 STAT4 STAT5A STAT5B STAT6 TAL1 TCF12 TCF21 TCF7 TCF7L1 TCF7L2 TEAD1 TEAD4 TERF1 TFAP2A TFAP2C TRIM28 UBTF USF2 VDR VEZF1 XBP1 XRN2 YAP1 ZBTB17

Column: 41467_2019_Article_10427.nxml--Gene
Caption: preferentially activated SSP. By comparing the expression of SSP related enzymes between BAF3-EGFR and BAF3-FGFR**1**  The sequences of primers used for RT-qPCR analysisGLUT1HK2PFKLPKM2LDHAPHGDHPSPHPSAT1SHMT1SHMT2MTHFD1MTHFD2GAPDHHIF1AMYCATF4NRF2β-actin
Genes (16): ATF4 GAPDH HIF1A HK2 LDHA MTHFD1 MTHFD2 MYC PFKL PHGDH PKM PSAT1 PSPH SHMT1 SHMT2 SLC2A1
